Source: Rummagene, which extracts columns of genes from supplementary tables. Genes are given as human symbols even where the study used another organism, and not in the table's order.

Genes (1129): AAR2, ABCA1, ABHD14B, ABHD3, ABHD5, ACAD10, ACADSB, ACBD4, ACE, ACHE, ACOT13, ACOT4, ACP1, ACSL4, ACTC1, ACTG2, ACTR2, ACTR8, ADAM15, ADAM33, ADAMTS3, ADAMTS4, ADAMTS8, ADCY7, ADGRA3, ADGRD1, ADGRG6, ADGRL2, ADI1, ADRA1D, ADTRP, AEBP2, AFMID, AGAP3, AGPAT1, AGPAT2, AGPAT3, AGPAT5, AHCYL1, AHCYL2, AIPL1, AIRE, AK7, AKAP1, AKAP19, ALAS2, ALCAM, ALDH1A2, ALDOC, ALPL, ALX1, ANAPC5, ANGPTL4, ANKDD1A, ANKK1, ANKMY2, ANKRD1, ANKRD49, ANKRD55, ANO5, ANO6, ANP32E, ANXA10, ANXA2, ANXA5, ANXA6, AP4E1, APCDD1, APLF, APLP2, APOD, APRT, ARFGAP1, ARFGAP2, ARFGEF1, ARGFX, ARHGAP18, ARHGAP31, ARHGAP33, ARHGEF10, ARHGEF10L, ARID5B, ARL1, ARMCX5, ARRDC4, ARSA, ARSB, ARSI, ARSJ, ASAH1, ASPH, ASPHD1, ASPNAT, ASRGL1, ATF6B, ATG10, ATG3, ATG5, ATOX1, ATP10D, ATP12A, ATP13A3, ATP1B3, ATP6V0E1, ATP6V1D, ATP7B, B3GNT7, B4GALT1, B4GALT6, B9D2, BAZ2A, BCAP31, BCAR3, BCR, BEND4, BEND7, BFSP2, BIN1, BIRC7, BLOC1S2, BMP5, BMP7, BNC1, BNC2, BRCA2, BRDT, BRMS1, BSPRY, BTBD3, BTLA, BTN1A1, C10orf90, C11orf58, C12orf57, C1GALT1, C1QTNF6, C1orf54, C4orf33, C5orf24, C9orf40, CA12, CA2, CABLES1, CACNA2D1, CALB1, CALB2, CAMK1, CAMK2D, CAMSAP1, CANT1, CANX, CARD11, CARMIL1, CASP8, CAV2, CBLN2, CBX7, CCDC110, CCDC152, CCDC28A, CCDC66, CCL20, CCNDBP1, CD109, CD151, CD226, CD276, CD320, CD47, CD53, CD59, CD81, CD82, CD9, CDA, CDC34, CDC42EP1, CDCP1, CDH26, CDK5RAP1, CDKN2D, CDO1, CDX1, CEBPD, CELF4, CENPB, CEP170B, CEP70, CEP95, CFD, CHGB, CHMP5, CHP1, CHPT1, CHRD, CHRNA9, CHST12, CHST4, CHST6, CILK1, CIMAP1B, CIPC, CKB, CLDN11, CLDN19, CLEC16A, CLEC2A, CLEC4E, CLIC3, CLIP4, CLPTM1L, CLU, CLYBL, CMKLR1, CMTM8, CNDP1, CNDP2, CNKSR1, CNN3, CNNM3, CNTN2, CNTN4, COA5, COBL, COL21A1, COL26A1, COL4A2, COLEC11, COLEC12, COQ3, CORO1A, CORO1B, COX4I2, COX8A, CPAMD8, CPE, CPN1, CPNE7, CPQ, CPT1A, CPTP, CRIP2, CRISPLD1, CRYBA4, CSAD, CSNK2A2, CST3, CTDNEP1, CTNNB1, CTNND2, CTSB, CWH43, CXCL14, CYB5B, CYP1B1, CYRIB, CYTH3, CYTL1, DAB1, DAPK3, DAZAP2, DBF4B, DCTN6, DCUN1D3, DDOST, DDX47, DEFB123, DENND2B, DEUP1, DFFB, DGKK, DHCR24, DHCR7, DHDDS, DHRS3, DHX36, DIP2B, DISP3, DKK4, DLK1, DLK2, DLX5, DLX6, DNAJC12, DNAJC15, DNASE2, DOK1, DOK6, DPY19L1, DRC5, DTX2, DUSP6, DVL3, DYNLRB1, DYNLT3, DYNLT5, DYRK3, EAF2, EDA, EDEM3, EDIL3, EDNRA, EEF2K, EFCC1, EFNA3, EFNA5, EGLN3, EGR2, EGR3, EIF2B4, EIF3J, EIPR1, ELOVL3, ELOVL4, EMC3, EMID1, EMILIN2, EMP1, EMP2, ENPEP, ENPP1, ENPP4, ENTPD5, EPB41L5, EPHA7, EPHB3, EPHX2, EPO, EPS8L1, ERBB4, ERI3, ERRFI1, ESAM, ETV3, EVA1C, EXOC5, EXOC7, EXOSC10, EXOSC7, EXOSC8, EXPH5, EYA2, F3, F5, FADS2, FAM110C, FAM124A, FAM174B, FAM178B, FAM184A, FAM78B, FANCI, FARP2, FARSB, FASN, FBLN5, FBXO4, FBXW2, FECH, FER, FERMT2, FEZF2, FGF18, FHL2, FKBP14, FLRT2, FLT3LG, FLVCR2, FMO5, FOSL2, FOXJ1, FOXP4, FREM2, FRMD8, FRMPD3, FST, FTL, FTSJ1, FUCA2, FYCO1, FZD7, G0S2, GABARAPL1, GABBR2, GADD45B, GAK, GAL, GALNT12, GALNT16, GALNT6, GATA4, GCH1, GDAP2, GDNF, GFRA1, GJB2, GJC2, GK, GLDC, GLI2, GLIPR2, GLO1, GLRX, GLT1D1, GLUL, GM2A, GMPR, GNA14, GNAI1, GNPAT, GOLM1, GPAT4, GPC6, GPR107, GPR137C, GPR37, GPR50, GRB10, GRIA1, GRIN2A, GRIN2D, GRK3, GTSF1, GZF1, H2AC25, H2AC6, H2BC18, HACL1, HARS1, HAS2, HAUS1, HAVCR1, HBM, HBP1, HCAR1, HEG1, HERC3, HHLA1, HILPDA, HLCS, HMGCS1, HMGN5, HMOX2, HNRNPA1, HNRNPA2B1, HOOK2, HOXA1, HOXA2, HOXB8, HOXD10, HOXD9, HPDL, HS3ST3B1, HS6ST1, HSPA2, HSPB7, HSPG2, HTRA3, HUS1, IDH1, IFI16, IFIT5, IFT56, IFT74, IGFBP6, IGSF3, IKBKB, IKZF2, IL15, IL17RE, IL18BP, IL1RAP, IL4R, ILKAP, IMPDH1, INAVA, INPP5B, INPPL1, INSL3, INTS5, INTS9, IPO13, IQSEC3, IRX1, IRX2, ISL1, ITGA11, ITGA2, ITGA9, ITGAM, ITIH5, ITPKA, ITPR1, JADE3, JDP2, KCNIP1, KCNK3, KCNN2, KCNQ3, KCTD14, KCTD16, KCTD3, KCTD8, KDM1B, KDM6A, KIAA1191, KIF2C, KIFBP, KLF6, KPTN, KRT76, KRT80, KRTCAP3, L3MBTL4, LAMA2, LAMA4, LANCL3, LBH, LCMT1, LGALS3, LGR4, LIM2, LIPG, LITAF, LLGL2, LMNB1, LMO1, LONRF1, LPAR1, LRATD2, LRFN1, LRGUK, LRMDA, LRP4, LRRC3B, LRRC43, LRRC58, LRRC75A, LRRC75B, LRRC9, LRRIQ1, LSM6, LY6H, LY6K, LYZ, MAB21L2, MACROH2A1, MAN1C1, MAP1A, MAP1B, MAP1LC3B, MAP2, MAP7, MAPK10, MATK, MB, MBD1, MBP, MCL1, MCTP2, MCTS1, MDH1, MDP1, MECOM, MED11, MED12L, MEOX2, MERTK, METTL23, METTL24, METTL3, MFAP2, MGAM, MGAT1, MGAT3, MGST1, MIEN1, MIGA1, MIS18A, MLF2, MLLT6, MLN, MMP15, MMP17, MMP24, MOGAT3, MORF4L1, MRAP2, MRAS, MRM2, MRPS24, MRPS6, MSLN, MSX2, MTA2, MTF2, MTSS1, MTUS1, MUL1, MUSTN1, MUTYH, MYC, MYO10, MYO1G, MYO9B, N4BP2, N4BP2L2, NAA11, NAAA, NAB1, NACA, NACAD, NADSYN1, NAP1L3, NCAM2, NCAPD3, NCOA1, NDRG2, NDUFS8, NEBL, NECAB3, NEU1, NGF, NHERF1, NHSL1, NID2, NINJ2, NIPAL3, NIPAL4, NKG7, NKX6-2, NLN, NMB, NMNAT2, NMRAL1, NMRK2, NOAZFP, NOL4, NOTCH2, NOX1, NPC2, NPL, NPPA, NPPB, NPR1, NPY, NR4A1, NRROS, NRTN, NRXN1, NSG1, NSUN2, NSUN4, NT5DC2, NTNG1, NTS, NUDT15, NUP214, NUP62CL, NUP93, NXT2, OCLN, OGFOD2, OLFM1, OSBPL10, OSBPL1A, OSBPL5, OTOA, OTUD1, OVGP1, OXSM, P3H2, P4HA1, P4HA2, PAGE4, PAGR1, PAH, PAICS, PAIP1, PARM1, PARP16, PATL1, PAX2, PBX3, PCDH1, PCP4, PCP4L1, PCSK5, PCSK9, PDE4B, PDE5A, PDGFA, PDGFRB, PDLIM5, PDP1, PDZD2, PDZRN4, PEDS1, PEG10, PEMT, PEPD, PER2, PEX16, PEX26, PFDN6, PGBD1, PGD, PGM2, PHAF1, PHC2, PHF10, PHF8, PHLDB1, PHLDB2, PHOX2A, PI16, PID1, PIGO, PIH1D1, PIK3C2B, PINLYP, PIP5K1A, PIP5K1C, PKIA, PKIB, PKP4, PLA2G2A, PLA2G2C, PLA2G4F, PLAC8, PLAT, PLCB1, PLD1, PLD3, PLEK2, PLEKHA4, PLEKHG6, PLEKHJ1, PLS3, PLSCR4, PLXNA1, PMEL, PNRC1, POGZ, POMT1, POSTN, PPCS, PPIL4, PPM1F, PPP1R3B, PPP2R5B, PPP4R4, PPP6R1, PRDX5, PRDX6, PRELP, PREX1, PRICKLE3, PRKCQ, PRKRA, PRLR, PROSER1, PRPF40A, PRPSAP1, PRR13, PRRT3, PRRX1, PRTFDC1, PSMB10, PSMB2, PSME2, PTCRA, PTH1R, PTK2, PTMA, PTN, PTPRN, PTTG1IP, PWWP2B, PXK, PYCR1, QTGAL, R3HDM4, RAB10, RAB14, RAB25, RAB31, RABL6, RAI1, RAMP2, RAP1GAP2, RARRES1, RASGRP4, RASL10B, RBM33, RBM46, RCAN3, RCSD1, RDH10, RDH11, RDH12, RDM1, RDX, REEP1, REEP4, REG1A, REM1, RETREG2, RFLNB, RGN, RGS11, RGS17, RGS2, RHBDF1, RHOBTB2, RHOG, RHOU, RIBC1, RIPK4, RMND1, RNASET2, RND1, RND3, RNF125, RNF128, RNF130, RNF14, RNF38, RP2, RPL39L, RPRM, RPS6KA2, RRBP1, RRM1, RRS1, RSRP1, RTTN, RUNDC3B, RUVBL2, S100A14, S100A16, S100A6, SAR1A, SART1, SATB2, SBDS, SC5D, SCD, SCGB3A2, SCIN, SDC1, SDC2, SDC3, SEC11C, SEC24A, SEMA3C, SEMA3D, SERINC2, SERINC5, SERPINB2, SERPINB5, SERPINB6, SERPING1, SERPINH1, SERTAD4, SETD7, SFRP5, SFT2D1, SGPL1, SH2D4B, SH3BP4, SH3GL3, SH3RF2, SIDT2, SIPA1L2, SIRAL1, SIRT6, SIX2, SKOR1, SLA, SLAMF7, SLC10A7, SLC12A2, SLC16A9, SLC20A1, SLC25A19, SLC25A24, SLC25A38, SLC25A5, SLC26A4, SLC27A6, SLC29A1, SLC2A4, SLC30A3, SLC31A1, SLC35B1, SLC38A7, SLC39A8, SLC41A2, SLC46A3, SLC4A2, SLC4A4, SLC5A10, SLC5A12, SLC5A5, SLC5A6, SLC6A19, SLC71A2, SLC7A5, SLC7A6OS, SLCO3A1, SLCO4A1, SLCO5A1, SLIT2, SLIT3, SLITRK6, SLN, SMAD5, SMAD6, SMIM29, SMIM3, SMPD2, SMPD3, SNAP29, SNX10, SNX14, SNX18, SNX3, SNX6, SOCS2, SOD2, SORD, SORT1, SPARCL1, SPATA22, SPC24, SPCS3, SPDYC, SPG21, SPHK1, SPHKAP, SPIC, SPINK2, SPMIP6, SPOUT1, SPRY1, SPTSSA, SPTSSB, SRC, SRSF1, SRSF6, ST3GAL1, ST3GAL2, ST6GALNAC2, ST8SIA2, STAM, STAP2, STEAP2, STIM1, STK17A, STK32A, STS, STT3A, STXBP5L, STXBP6, SULT2B1, SUN2, SURF1, SUSD4, SUV39H1, SYDE1, SYK, SYNDIG1, SYNGAP1, SYNJ1, SYNM, SYNPO, SYTL4, TAB3, TAF12, TAOK3, TBC1D25, TBC1D8B, TBX2, TCIRG1, TDRD9, TDRKH, TECR, TECRL, TEKT2, TENM3, TEX264, TFPI, TFPI2, TFR2, TFRC, TGM2, TIAM2, TIMM23, TINF2, TKT, TM4SF5, TMC6, TMCO4, TMED10, TMED2, TMED4, TMEM108, TMEM120A, TMEM132A, TMEM132B, TMEM144, TMEM167A, TMEM176A, TMEM176B, TMEM178B, TMEM184B, TMEM185A, TMEM218, TMEM229B, TMEM255A, TMEM38B, TMEM42, TMEM59, TMEM92, TMPRSS2, TMSB10, TNF, TNFRSF19, TNFRSF1A, TNFRSF25, TNFSF8, TNNC2, TOB2, TOR3A, TOX3, TP53INP1, TPH2, TPRA1, TRABD2A, TRAF6, TRAM2, TRIM11, TRIM25, TRIM38, TRIM56, TRIM8, TRIP10, TRIP13, TRIP4, TRMT2A, TRPV2, TSC22D2, TSG101, TSLP, TSPAN13, TSPAN14, TTC12, TTC39A, TTC9, TTF1, TTN, TUBA1A, TUBGCP2, TXNDC16, TXNIP, UBE2U, UBE3D, UBXN4, UCK2, UCMA, UCP1, UHRF1, UNC5A, UNC93A, UPP1, USF1, USP13, USP22, USP25, UXT, VAMP7, VAMP8, VASH2, VCAM1, VEGFA, VEGFD, VLDLR, VMO1, VPS18, VPS29, VPS53, VWA1, WARS1, WASHC3, WDR86, WFDC2, WHAMM, WIPF3, WNT2, WNT5A, WNT5B, WRAP53, XPNPEP1, YIF1A, YIPF3, YIPF4, YIPF5, YWHAG, ZAN, ZBTB2, ZBTB34, ZBTB40, ZBTB46, ZFAND2A, ZFAT, ZFYVE1, ZMYND10, ZNF185, ZNF287, ZNF318, ZNF444, ZNF512, ZNF592, ZNF638, ZNF672, ZNF704, ZNFX1, ZWINT
Column: 41592_2024_2493_MOESM6_ESM.xls-temp_mk_3S_specific_list_tsv-gene

Genes (684): A4GALT, AARS1, AASS, ABCA1, ABHD12B, ABI2, ACBD6, ACO2, ACOT7, ACSL3, ACTB, ACTG1, ACTN1, ADGRL2, ADI1, ADM, ADPGK, AEN, AGL, AGO1, AGO2, AHSA1, AIG1, AK4, AKAP1, AKIRIN1, AKR1B1, ALDH7A1, ALKBH2, ALPG, ALPL, AMD1, ANXA2, AP2B1, APELA, APOBEC3B, APOBEC3C, APOC1, APOE, ARF5, ARG2, ARGFX, ARL2, ARL6IP4, ARL6IP5, ARL8B, ARPC1B, ASH2L, ASRGL1, ATAD3B, ATG3, ATG5, ATP1B3, ATP5IF1, ATP5MC1, ATP5MC2, ATP5MC3, ATP5MJ, ATP5PF, ATP6V0E1, ATRAID, AUTS2, AXL, B2M, B3GALT1, B9D1, BARD1, BBLN, BCAS4, BCAT1, BCKDHA, BCKDK, BLVRA, BLVRB, BNIP3L, BSG, BST2, C19orf33, C1orf21, C6orf62, C8orf88, CA14, CA2, CALR, CAMTA1, CANX, CAPG, CAVIN3, CBFA2T2, CBR1, CBX3, CBX5, CCDC124, CCDC167, CCDC28B, CCN1, CCN2, CCNB1, CCNB1IP1, CCND2, CCNG1, CCNI, CCPG1, CCT6A, CD24, CD320, CD59, CD63, CD74, CD81, CD9, CDA, CDC123, CDCA7L, CDH3, CDK5, CDS2, CENPV, CFDP1, CFLAR, CHAC1, CHCHD2, CHCHD4, CHCHD6, CHD7, CHMP2A, CHST2, CKB, CLDN10, CLDN3, CLIP3, CLPX, CLU, CMAS, CNMD, CNN2, CNN3, CNTNAP2, COA1, COL18A1, COL1A1, COL1A2, COPS6, CORO1C, COTL1, COX5B, COX6B1, COX6C, COX7A2, COX7C, CPNE1, CRABP1, CRABP2, CRIP1, CRIPTO, CSNK1E, CSRP2, CTNNA1, CTSA, CTSB, CTSL, CUEDC2, CUTA, CUZD1, CYB5R2, CYCS, CYP26A1, CYP2S1, DBI, DBN1, DBNDD2, DCAF4, DCPH1, DCTN5, DCXR, DDIT3, DDIT4, DDR1, DDX43, DDX56, DEK, DENR, DFFA, DGUOK, DHPS, DHRS3, DHRS7, DMKN, DNAJA1, DNAJB1, DNAJC11, DNAJC15, DNAJC3, DNMT3L, DNPH1, DPPA2, DPPA3, DPPA5, DPYSL2, DPYSL3, DTD1, ECI2, EEF1E1, EFNA5, EFR3B, EGR1, EID1, EIF1B, EIF2AK4, EIF3K, EIF4G2, EIF6, ELF3, ENAH, ENO2, EPHA1, ERBB2, ERCC1, ERVH48-1, ETFA, EXPH5, F11R, F2RL1, FABP5, FADS1, FAM151A, FAM162A, FBLN1, FBP1, FBXO2, FDPS, FEZ1, FEZF1, FGF4, FGFR1, FHL2, FKBP3, FKBP4, FLOT1, FLT1, FSD1, FST, FSTL1, FTL, FZD5, FZD7, GAPDH, GCA, GDE1, GDF3, GDI2, GFPT1, GFPT2, GHITM, GLG1, GLUL, GNAS, GNPAT, GPR176, GPRC5A, GPX2, GRHPR, GRPEL1, GTF2A2, GULP1, HCFC1R1, HDAC2, HDAC3, HENMT1, HIF1A, HINT2, HK1, HLA-A, HLA-C, HLA-DQB1, HLA-F, HMGB2, HMGN3, HORMAD1, HPS3, HSP90AA1, HSPA5, HSPA8, HSPA9, HSPB1, HSPE1, HUS1, ID2, ID3, IDH1, IDH2, IDO1, IFI27L2, IFITM1, IFITM2, IFT25, IGFBP2, ISG15, IVNS1ABP, JADE1, JPT1, KDM1A, KHDC1L, KHDC3L, KHDRBS1, KIF1A, KLF17, KLF4, KLRG2, LAMC1, LAMTOR5, LDLR, LEFTY1, LEFTY2, LGALS3BP, LIMD2, LIN28A, LIN28B, LITAF, LPAR2, LRPAP1, LRRN1, LSM3, LSM4, LTA4H, LTAP1, LY6E, MAD2L2, MAEL, MAF1, MAP1B, MAPKAPK3, MARCKS, MARCKSL1, MCM3, MCRIP1, MDM2, MED15, MESD, METTL26, MFAP2, MFGE8, MGST1, MIIP, MKRN1, MLF1, MLLT11, MOB4, MPV17L2, MRPL18, MRPL20, MRPL34, MRPL48, MRPS11, MRPS12, MRPS23, MRPS24, MRPS25, MRPS5, MRPS6, MRPS7, MRS2, MSMO1, MT1E, MT1G, MT1H, MT1X, MT2A, MTA3, MTLN, MX1, MYBL2, MYDGF, MYL12A, MYL6B, NAE1, NANOG, NARS1, NAXE, NBAS, NCBP2, NCBP2AS2, NCOA4, NDUFA12, NDUFA6, NDUFA8, NDUFA9, NDUFAB1, NDUFB4, NDUFB7, NDUFB9, NDUFC2, NDUFS2, NDUFS4, NDUFV1, NECAB1, NEFH, NF2, NFKBIA, NINJ1, NIP7, NIPA2, NIPSNAP1, NIT2, NLRP2, NLRP7, NME4, NMRAL1, NOC2L, NODAL, NPTX1, NQO2, NR6A1, NRBF2, NREP, NSMCE4A, NT5DC2, NUDT15, NUDT4, NUPR1, OAT, OAZ2, OBSL1, OCIAD2, OLFML3, OSBPL9, OTX2, P3H2, P4HB, PA2G4, PAIP2, PAPSS1, PCDH18, PCK2, PCLAF, PCMTD2, PCOLCE, PDCL3, PDIA4, PDLIM2, PFKL, PFKM, PFN2, PGM1, PHB1, PHLDA1, PHLDA2, PIH1D1, PIMREG, PIP4P2, PITPNB, PLAAT3, PLBD1, PLD3, PLEKHB2, PLSCR1, PMAIP1, PMEL, PMF1, PODXL, POLR3K, POMC, PPP1R14A, PPP2R2B, PPP3CA, PPT1, PRAP1, PRDX1, PRDX2, PRR13, PRSS12, PSAT1, PSIP1, PSMB8, PSMC4, PSMD9, PSME1, PTMS, PTOV1, PTP4A1, PTPMT1, PTPN2, PTPRZ1, PTTG1, PYGB, PYURF, RAB13, RAB15, RAB34, RAB7A, RABGAP1L, RAP2B, RARRES2, RASL11B, RBM8A, RBPMS, RCC1, RCN2, RDX, REST, RFC4, RGCC, RGS16, RHOC, RMND1, RNF125, RNF130, RNF5, RO60, ROR1, RPL22L1, RPL32, RPS26, RRM2, RTN3, S100A10, S100A11, SALL2, SBDS, SCG5, SCGB3A2, SDC2, SDCBP, SDF2L1, SDHD, SDR39U1, SEC23B, SEC61G, SELENOH, SELENOT, SEPHS1, SERINC5, SERPINB6, SESN1, SFRP1, SFRP2, SGK1, SH3BGRL3, SHISA2, SHISA5, SHPK, SIGMAR1, SINHCAF, SLC16A1, SLC20A1, SLC25A16, SLC2A3, SLC30A9, SLC33A2, SLC35F6, SLC38A1, SLC38A2, SLC44A2, SLC50A1, SLC5A5, SLC5A6, SLC6A6, SLC75A1, SLIRP, SMIM14, SMIM3, SMPDL3B, SNAP23, SNRPC, SNRPN, SNU13, SNX2, SNX4, SNX5, SOAT1, SOX11, SOX15, SOX2, SOX4, SPATC1L, SPATS2L, SPINT2, SPTLC2, SQLE, SRI, STMN1, STOM, SUN3, SURF6, SUSD2, SYNGR1, SYNGR2, SYT6, TAC3, TAF13, TAGLN, TBC1D23, TBCD, TCF7L2, TCN2, TCP1, TERF1, TES, TFAP2C, TFCP2L1, TFDP2, TFRC, TGS1, THY1, THYN1, TIMCC, TIMM17A, TIMM50, TM7SF2, TMEM216, TMEM219, TMEM256, TMEM37, TMEM41B, TMEM98, TMEM9B, TMX2, TNFRSF12A, TNNI3, TNNT1, TOMM6, TOMM7, TOP1MT, TPGS2, TPM1, TPM2, TPM4, TPST2, TRAPPC6A, TRIAP1, TRIM24, TRIM60, TRIML2, TSLIG1, TSPAN13, TSPO, TSTD1, TTYH1, TUBA1A, TUBA1C, TUBA4A, TUBB2B, TUBB4A, TUBB4B, TXNRD1, U2SURP, UBAP2, UBE2E3, UBE2L6, UCHL1, UCP2, UFM1, UGCG, UGP2, UMPS, UPP1, UQCC2, UQCRH, USP28, USP44, VCAN, VCL, VENTX, VIM, VKORC1, VPS26A, VRTN, VSIG10, WARS1, WBP1, WDR54, WDR77, WNT3, YBX1, YIPF4, ZFAND5, ZIC2, ZNF22, ZNF296, ZNF468, ZNF600, ZNF729, ZNF875, ZYX
Column: 41592_2024_2493_MOESM7_ESM.xls-NaiveVSPrimed_DEG-gene

Genes (1590): AAR2, AARS1, AARS2, ABCB10, ABCB6, ABCB8, ABCC5, ABCD3, ABCF3, ABCG2, ABHD2, ABHD5, ABL1, ABL2, ABR, ABRAXAS2, ACACA, ACKR2, ACLY, ACO2, ACOT7, ACOX1, ACP5, ACSS2, ACTN4, ACTR1B, ADAM15, ADAM9, ADAMTS12, ADAMTS9, ADAT1, ADCK2, ADGRE5, ADIPOR2, ADISSP, ADNP2, ADPGK, AEN, AFAP1, AFF4, AFG2A, AFG2B, AGO1, AGPS, AHNAK, AIF1L, AJUBA, AKAP11, AKAP13, AKAP8, AKT1, ALAD, ALAS1, ALDH2, ALDH4A1, ALG12, ALG2, ALG6, ALKBH4, ALKBH5, AMDHD2, AMMECR1L, AMOTL2, ANGPT1, ANKFY1, ANKIB1, ANKRD13A, ANKRD13C, ANKRD17, ANKRD40, ANKS1A, ANO6, ANPEP, ANXA11, ANXA3, ANXA6, AP1AR, AP1B1, AP2A1, AP4E1, AP5B1, AP5Z1, APBB2, APH1A, APLNR, APOBEC3C, AQP1, AREL1, ARFGAP1, ARFGAP2, ARFGEF1, ARHGAP1, ARHGAP10, ARHGAP11A, ARHGAP21, ARHGAP32, ARHGAP45, ARHGEF1, ARHGEF12, ARHGEF16, ARHGEF7, ARID2, ARID3A, ARIH1, ARK2N, ARMC6, ARMC7, ASAP1, ASB6, ASB8, ASCC2, ASH1L, ASNS, ASXL2, ATAD3A, ATAD3B, ATF3, ATF6, ATF7IP2, ATG101, ATG9A, ATL3, ATP11A, ATP13A1, ATP13A2, ATP13A3, ATP2A2, ATP6V1A, ATP6V1B1, ATP6V1C2, ATP7B, ATXN1L, ATXN2, ATXN2L, ATXN7, ATXN7L3, AUNIP, AXL, B4GALT1, B4GALT3, B4GALT5, BAG6, BAHD1, BAIAP2, BAIAP2L1, BAK1, BAP1, BAZ2A, BCAR1, BCAR3, BCL2L1, BCL2L11, BCL2L13, BCR, BEND3, BICD2, BIN2, BIRC6, BLM, BLOC1S3, BLTP2, BLTP3A, BMI1, BMPR2, BNC2, BOP1, BRD1, BRDT, BRI3BP, BRMS1L, BRPF1, BRPF3, BSDC1, BST2, BTBD7, BTG2, C11orf52, C12orf43, C18orf54, C19orf12, C19orf47, C1orf159, C21orf91, C2CD3, C2orf69, C3orf52, C4orf46, C5orf24, C6orf89, C9orf85, CA12, CA14, CA2, CAAP1, CAB39, CABIN1, CAD, CALCOCO2, CAMK2D, CAMK2G, CAMKK2, CAMSAP2, CAPN1, CARNMT1, CARS1, CASC3, CASP2, CAST, CBL, CBLB, CC2D1B, CCAR2, CCDC125, CCDC137, CCDC6, CCDC86, CCND2, CCND3, CCNF, CCNYL1, CCR7, CCSAP, CD151, CD276, CD47, CD53, CD55, CDC25B, CDC42BPB, CDC42SE1, CDC45, CDC6, CDCA4, CDCA7, CDCA7L, CDH1, CDH11, CDK12, CDK13, CDK5RAP2, CDKN2AIP, CDKN2D, CDR2, CEBPA, CELF1, CEMIP2, CEP131, CEP135, CEP72, CEPT1, CHAF1B, CHD8, CHERP, CHFR, CHMP1A, CHSY1, CHTF18, CHTF8, CHUK, CIAO3, CIART, CILK1, CIPC, CLCC1, CLDN4, CLDN7, CLEC16A, CLIP1, CLN3, CLN6, CLN8, CLPB, CLPTM1, CLUH, CMTM4, CNOT6, CNPPD1, COASY, COBL, COBLL1, COG3, COL3A1, COL5A1, COL6A2, COL6A3, COLEC11, COLEC12, COLGALT1, COPG1, COQ8A, CORO7, COX4I2, CPE, CPSF1, CPSF7, CRABP1, CRY1, CRY2, CRYBG2, CSNK1G1, CSNK1G2, CSRNP1, CSRNP2, CTC1, CTDSP1, CTNS, CTPS1, CTU2, CWF19L1, CXCL12, CXXC1, CYB5R4, CYP11A1, CYP19A1, CYTH3, DAB2, DAG1, DAPK1, DBR1, DBT, DCAF1, DCAF12, DCAF6, DCAF8, DCLK1, DCN, DCTN4, DDHD1, DDI2, DDIAS, DDIT4L, DDX11, DDX19A, DDX23, DDX28, DDX31, DDX42, DDX49, DDX54, DDX55, DEGS1, DENND5A, DEPP1, DGCR2, DGCR8, DHCR24, DHX37, DHX38, DIAPH1, DIAPH3, DIP2A, DIP2B, DLAT, DLG5, DLX3, DLX4, DLX5, DMKN, DNA2, DNAH11, DNAJA3, DNAJC11, DNAJC13, DNAJC14, DNAJC5, DNASE2, DNM2, DNMT3L, DOCK9, DOT1L, DPH2, DPP3, DPP9, DPPA3, DRAM1, DSCC1, DTX2, DUS3L, DUSP5, DUSP7, DVL3, DYSF, E2F3, E2F4, E2F8, E4F1, EAF1, EARS2, ECE1, ECPAS, ECSIT, EDC4, EDEM1, EDEM3, EEA1, EEF2K, EEIG1, EFEMP2, EFR3A, EHD1, EHD4, EHMT2, ELAC2, ELF1, ELF3, ELL, ELMO1, ELOVL1, ELOVL6, EMC1, EMC10, EMP3, EMSY, ENOSF1, ENPEP, ENPP2, ENTPD6, ENTR1, EP300, EP400, EPAS1, EPB41L3, EPCAM, EPHA7, EPS15, EPS15L1, EPS8L2, ERBB3, ERBIN, ERCC5, ERVH48-1, ERVMER34-1, ERVW-1, ESRP1, ESRP2, ESRRA, ESYT2, EXO1, EXOC6, EXOC8, EXPH5, EXT2, EXTL3, FAAP100, FAM120A, FAM135A, FAM149B1, FAM168B, FAM174C, FAM193A, FAM217B, FAM222B, FAM76A, FAM8A1, FAM91A1, FANCE, FARP2, FASN, FBXL18, FBXO45, FBXW5, FBXW7, FCHO2, FDXR, FEZ2, FGD6, FHIP2A, FHL2, FKBP15, FLNB, FMNL2, FNIP1, FOLR1, FOSL2, FOXF1, FOXJ3, FOXK1, FOXK2, FRMD4A, FRMD8, FRYL, FUCA1, FURIN, FXR2, FXYD6, FYB1, FZD5, GAB1, GAB2, GABARAPL1, GABPA, GABRP, GAK, GAN, GANAB, GAPVD1, GATA2, GATA3, GATA6, GATAD2A, GCC1, GCLC, GCLM, GCM1, GCN1, GDE1, GDF15, GEMIN4, GEN1, GFOD2, GGA1, GGA3, GINS3, GINS4, GIT1, GK5, GLDC, GLE1, GLS, GM2A, GMEB1, GMEB2, GNA11, GNA12, GNA13, GNAQ, GNB1L, GNL1, GNPNAT1, GOLGA3, GORASP1, GPAA1, GPANK1, GPAT4, GPC1, GPD2, GPHN, GPX7, GRAMD2A, GRAMD2B, GREB1L, GRHL1, GRHL2, GRK2, GRK3, GRPEL2, GRTP1, GSE1, GSK3B, GSTM1, GTF2E1, GTF3C2, GTF3C4, GTPBP3, GTSF1, GUCD1, GUF1, GXYLT1, GYPC, GYS1, H2AX, HACL2, HAND2, HAPSTR1, HAUS3, HAUS5, HAUS6, HDHD3, HEATR1, HEATR3, HEATR5A, HECTD3, HERC3, HERC4, HERC5, HERPUD1, HEXIM1, HIC2, HINT3, HIP1R, HIPK1, HLCS, HMGA2, HMGXB3, HMOX1, HNRNPA0, HPCAL1, HPGD, HPS5, HS2ST1, HS6ST1, HSD17B1, HSD17B11, HSPA2, HSPB8, HTATIP2, HTT, HYCC2, IBTK, IDH3A, IFI27L2, IFI30, IGF2R, IGFBP3, IGFBP7, IGHMBP2, IGSF3, IL6ST, ILRUN, IMPDH1, INF2, ING3, INO80, INO80D, INPPL1, INSR, INTS1, INTS11, INTS3, INTS5, IPO4, IPO7, IPO8, IPPK, IQANK1, IQSEC1, IRF2BP2, IRF3, IRGQ, ISG20L2, ISL1, ITCH, ITPK1, ITPKC, ITSN2, JAK1, JCAD, JMJD4, JOSD1, JPT2, JUP, KANK1, KANSL1, KANSL3, KAT2A, KAT6A, KBTBD6, KBTBD7, KCNK1, KCTD10, KCTD20, KCTD5, KCTD9, KDF1, KDM2A, KDM4A, KDM4C, KHDC4, KHSRP, KIAA0319L, KIAA1217, KIAA2013, KIF21A, KIF3B, KIFC1, KLF10, KLF4, KLHL18, KLHL20, KLHL21, KLHL36, KLHL8, KMT2C, KMT2D, KNL1, KRI1, KRT7, L1TD1, L2HGDH, L3MBTL2, LACTB2, LAD1, LAMA5, LAMB1, LAMC1, LAMP1, LARP1B, LARP4B, LARS2, LASP1, LCP1, LDLR, LDLRAP1, LETM1, LGR4, LIFR, LIMA1, LIMD1, LIMK2, LMBR1L, LMBRD2, LMF2, LMNA, LMNB1, LMNB2, LMO4, LMTK2, LONP1, LOX, LPAR1, LPCAT1, LPIN2, LRCH1, LRIG3, LRP10, LRRC58, LRRC59, LRRC8A, LRRC8B, LRRN1, LRWD1, LSG1, LSS, LTO1, LTV1, LUM, LYN, LYPD3, LYRM7, MAD1L1, MAF, MAFG, MAK16, MAML1, MAN1A2, MAN2A2, MAN2C1, MAP1S, MAP2K3, MAP3K2, MAP4K1, MAP4K2, MAP7, MARF1, MARVELD2, MAST2, MASTL, MAT2A, MAU2, MAVS, MAX, MBD1, MBD3, MBNL1, MBOAT7, MCCC2, MCM10, MCM3AP, MCOLN1, MDC1, MDN1, ME2, MED1, MED12L, MED13, MED15, MED17, MED22, MED24, MED9, METTL13, METTL21A, METTL8, MFAP3, MFAP4, MFN1, MFN2, MFSD1, MFSD11, MGAT1, MGLL, MGRN1, MIB1, MICAL2, MICALL1, MIDEAS, MIDN, MIEF1, MIGA1, MINDY2, MKI67, MKNK1, MKNK2, MLLT1, MMP28, MMS22L, MOB1B, MOB3B, MOCS3, MON1A, MON1B, MORC2, MPC1, MPPE1, MPRIP, MRGPRX1, MRM3, MROH1, MRTFA, MSL1, MSRB2, MTA2, MTAP, MTF1, MTFR1, MTFR2, MTG2, MTHFD1, MTHFD1L, MTHFD2, MTIF2, MTMR12, MTMR4, MTMR6, MTOR, MTUS1, MTX3, MUC15, MUS81, MVD, MVK, MVP, MYADM, MYBBP1A, MYC, MYCBP2, MYCN, MYH9, MYO19, MYO1C, MYO5A, MYO9B, MYOF, NAA11, NAA15, NAA30, NAA40, NAA60, NAB1, NABP1, NADK, NAGPA, NAT10, NCAPD3, NCAPG, NCEH1, NCLN, NCOA2, NCOA3, NCOA5, NCOA6, NDST1, NECAB3, NECTIN4, NEK7, NELFA, NF1, NFAT5, NFATC2IP, NFE2L1, NFE2L3, NFKBIB, NFS1, NHSL1, NID1, NID2, NIPAL1, NLRP2, NLRP7, NMI, NOC2L, NOL6, NOL9, NOM1, NOP14, NOP2, NOP9, NPC1, NPLOC4, NPRL3, NR2C2, NR2C2AP, NSMAF, NSUN2, NT5C2, NTS, NUAK2, NUCB1, NUDT15, NUMA1, NUP133, NUP153, NUP155, NUP205, NUP214, NUP62, NUP98, NUS1, ODF2, OGDH, OLFML3, ORC2, OSBPL2, OSBPL3, OSBPL6, OSTM1, OTUD4, OTUD6B, OVOL1, OXSR1, P2RY6, PABPC4, PACSIN2, PAF1, PAFAH2, PALLD, PAMR1, PANK3, PAQR3, PARVA, PASK, PCF11, PCGF3, PCNT, PCNX3, PCSK7, PCYT1A, PDE12, PDE4DIP, PDPK1, PDZD8, PEDS1, PEG10, PELP1, PER2, PFAS, PFKL, PFKP, PGAM5, PGCKA1, PGF, PHF12, PHF23, PHLDA2, PHLDA3, PHLPP1, PHRF1, PI4KA, PI4KB, PICALM, PID1, PIDD1, PIGG, PIGO, PIK3C2A, PIK3CB, PILRB, PIM1, PIP4K2C, PIP5K1A, PIP5K1C, PITRM1, PKIB, PKMYT1, PKNOX1, PKP2, PKP3, PKP4, PLA2G15, PLAAT3, PLBD2, PLCD3, PLCG1, PLD2, PLEC, PLEKHF2, PLEKHG3, PLEKHM2, PLEKHO1, PLOD3, PLXNA1, PLXNA2, PLXNB2, PLXND1, PMM2, PNPLA6, POFUT1, POLA2, POLD1, POLE, POLG, POLM, POLQ, POLR1A, POLR1G, POLR2A, POLR3B, POLR3E, POLRMT, POM121, POM121C, POMT1, POMT2, POP1, POR, POSTN, PPARD, PPARG, PPFIA1, PPFIBP2, PPIL2, PPM1A, PPM1B, PPM1D, PPM1F, PPP1R10, PPP1R13L, PPP1R15A, PPP1R15B, PPP1R16A, PPP1R1A, PPP1R21, PPP2R5A, PPP4R3A, PPP6R1, PPP6R2, PPRC1, PPT2, PRADC1, PRDM2, PRKAG1, PRKAR2A, PRMT2IP, PRMT3, PRMT6, PRNP, PROCR, PROSER1, PRPF4, PRRC2A, PRRC2B, PRSS35, PRSS8, PSAT1, PSME4, PTBP3, PTCD1, PTER, PTGES, PTN, PTPRZ1, PUS7L, PVR, PWWP2B, PXN, PYCARD, PYGB, PYGL, PYGO2, PYROXD1, R3HDM4, RAB21, RAB35, RAB3IP, RAB5C, RABL6, RACGAP1, RAD54L, RAD54L2, RALGAPA2, RALGAPB, RANBP10, RANGAP1, RAP1A, RAP2B, RAPGEF1, RAPGEF2, RAPGEF6, RAPH1, RARRES2, RASA2, RASSF8, RBBP8, RBM12, RBM14, RBM15, RBM19, RBM26, RBM27, RBM28, RBM38, RBM47, RBMXL1, RBSN, RC3H1, RCC1, RCC2, RCOR1, RDH10, RDH13, REEP1, REEP4, REL, RELCH, REPIN1, RETREG3, REV3L, RFK, RFWD3, RGS16, RHBDD3, RHOB, RHOG, RHOT2, RHOU, RIC1, RIOX2, RIPK4, RNF123, RNF168, RNF185, RNF19B, RNF26, RNF31, RNF38, RNF40, RNF44, RNF6, RNH1, RPAP1, RPIA, RPRD1B, RPRD2, RPUSD1, RREB1, RRM2, RRM2B, RRP1, RRP12, RRS1, RSAD1, RTEL1, RTL10, RTTN, RUBCN, RUNX1, RUSC1, RXRA, RYBP, S1PR2, SACK1G, SACK1H, SAFB2, SAMD4B, SAMD8, SAMHD1, SAP30, SART1, SBF1, SCAF4, SCAF8, SCAP, SCFD2, SCG3, SCYL1, SCYL2, SDC2, SDC4, SDE2, SEC14L1, SEC16A, SEC24A, SEC24C, SEC61A1, SEL1L, SELENOI, SEMA4C, SEMA6A, SENP2, SEPHS2, SERTAD1, SESN1, SESN2, SETD1B, SETD7, SETDB1, SFRP2, SFSWAP, SGK1, SGPP1, SGSH, SGSM3, SGTA, SH2D3A, SH2D4A, SH3BP4, SH3BP5, SH3GL1, SH3GLB2, SH3RF1, SH3TC1, SHCBP1, SHTN1, SIL1, SIMC1, SIN3A, SIPA1L1, SKAP2, SKIC2, SLAIN2, SLC10A7, SLC12A4, SLC17A5, SLC1A3, SLC1A5, SLC20A2, SLC23A2, SLC25A16, SLC25A32, SLC25A44, SLC26A6, SLC27A4, SLC30A1, SLC30A5, SLC30A6, SLC30A7, SLC33A1, SLC35A3, SLC35C1, SLC35E1, SLC35F2, SLC35F5, SLC35F6, SLC35G1, SLC36A1, SLC38A7, SLC39A11, SLC39A14, SLC39A9, SLC40A1, SLC46A1, SLC4A2, SLC52A2, SLC5A3, SLC5A6, SLC60A2, SLC6A19, SLC71A2, SLC7A2, SLC7A5, SLC7A6, SLC7A7, SLC8B1, SLC9A1, SLC9A3, SLIT2, SLK, SLMAP, SMARCA2, SMARCD2, SMG5, SMURF1, SMYD5, SNAI2, SNX18, SNX30, SOAT1, SOCS4, SOCS6, SORT1, SP6, SPAG9, SPAST, SPEN, SPG7, SPNS1, SPPL2B, SPRTN, SPRY1, SPTAN1, SPTY2D1, SRCAP, SREBF2, SRF, SRPRA, SRRT, SSBP2, SSH1, SSH2, ST3GAL1, ST6GALNAC3, STAT2, STC2, STK10, STK17B, STK35, STK38, STRN3, STRN4, STX12, STX16, SUGP2, SUPT6H, SVEP1, SYCP3, SYMPK, SYNJ1, SYT6, TACC1, TACC3, TAF1C, TAF5L, TAGLN2, TAOK1, TAOK2, TAOK3, TASOR2, TBC1D10B, TBC1D13, TBC1D14, TBC1D22A, TBC1D22B, TBC1D9B, TBCD, TBL3, TBXT, TEAD1, TEAD3, TELO2, TENT4A, TENT5A, TERF2, TET2, TET3, TEX2, TEX261, TEX264, TFAP2A, TFAP2C, TFB2M, TGFBI, TGFBR3, TGFBRAP1, TGM2, THADA, THAP4, THAP7, THOP1, TIAM1, TICRR, TIGAR, TIMELESS, TINCR, TIPIN, TJAP1, TJP2, TJP3, TLE1, TLE3, TMBIM1, TMED5, TMED7, TMED8, TMED9, TMEFF1, TMEM109, TMEM120B, TMEM127, TMEM131, TMEM161B, TMEM167B, TMEM181, TMEM184B, TMEM201, TMEM38B, TMEM62, TMEM68, TMEM87B, TMEM94, TMEM9B, TNIP2, TNS3, TOB2, TONSL, TOR1B, TOR3A, TPCN2, TPD52, TPD52L1, TPMT, TPST2, TRABD, TRAF2, TRAF3, TRAF7, TRAK1, TRAK2, TRAM2, TRAPPC8, TRIB3, TRIM11, TRIM26, TRIM5, TRIM60, TRIM71, TRIML2, TRIO, TRIP10, TRIT1, TRMT10A, TRMT2A, TRMT61A, TRPM7, TRRAP, TSC2, TSC22D2, TSLIG3A, TSPAN13, TSPAN14, TSPYL1, TTC27, TTC31, TTC7B, TTLL12, TUBB3, TUBB6, TUBGCP3, TUT1, TWNK, TXLNA, TXNDC11, TXNRD1, TYRO3, TYW2, UBAP2, UBASH3B, UBE2O, UBE2Z, UBE3C, UBE4B, UBL3, UBN1, UBN2, UBQLN4, UBR1, UBR3, UBR4, UBTF, UGGT1, UHMK1, UHRF1, ULK1, UMAD1, UNC45A, UPF1, UPK2, UPP1, URB1, URB2, USF1, USF2, USP19, USP24, USP3, USP32, USP36, USP38, USP5, UTP15, UTP20, UTP3, UXS1, VARS1, VASP, VAV2, VCL, VGLL4, VHL, VIRMA, VKORC1L1, VPS13A, VPS16, VPS18, VPS33B, VPS37C, VPS50, VPS53, VSIG10, WBP1L, WDFY3, WDR24, WDR26, WDR46, WDR47, WDR76, WDR82, WDR89, WFS1, WIPF2, WRAP53, WWP2, WWTR1, XPNPEP1, XPO4, XPO5, XPO6, XRCC2, XRRA1, YJU2, YLPM1, YPEL2, YTHDF1, YWHAG, ZBED4, ZBTB10, ZBTB11, ZBTB17, ZBTB40, ZBTB9, ZC3H18, ZC3H4, ZC3HAV1, ZDHHC18, ZDHHC20, ZDHHC5, ZFC3H1, ZFHX3, ZFP57, ZFP91, ZFR2, ZFYVE1, ZFYVE19, ZFYVE26, ZFYVE27, ZGRF1, ZNF114, ZNF121, ZNF141, ZNF142, ZNF180, ZNF200, ZNF212, ZNF257, ZNF267, ZNF281, ZNF296, ZNF331, ZNF335, ZNF37A, ZNF384, ZNF398, ZNF408, ZNF468, ZNF526, ZNF551, ZNF552, ZNF557, ZNF574, ZNF576, ZNF587, ZNF587B, ZNF592, ZNF609, ZNF672, ZNF676, ZNF704, ZNF723, ZNF724, ZNF74, ZNF778, ZNF789, ZNF800, ZNF823, ZNF850, ZNF92, ZNFX1, ZSCAN25, ZUP1, ZXDC, ZZEF1
Column: 41592_2024_2493_MOESM7_ESM.xls-PriSAmnionExEMesVSTEs_DEG-gene

Paper: PMC11725501 (part 2 of 4)
